Source: Rummagene, which extracts columns of genes from supplementary tables. Genes are given as human symbols even where the study used another organism, and not in the table's order.

Genes (22): IDO1, TNFRSF10D, BAMBI, ATF3, CCL2, TGFB1, NOS2, CCL5, GAPDH, CCL20, CXCL10, IFNB1, TNF, ID1, TNFSF10, DDIT3, IL6, CFB, TGFB2, CFH, TLR3, IFNG
Column: mv-v18-730.nxml--Gene
Caption: instructions. Expression levels of genes of interest were determined using Taqman probes (Applied Biosystems; **Table 2**)  List of Taqman probes used in microarray validation, including genes of interestCFBCFHTLR3CCL5CCL2CCL20CXCL10IL-6IL-8IFNB1IFNGTNFIDONOS2TNFSF10TNFRSF10DTGFB1TGFB2BAMBIATF3ID1DDIT3GAPDH

Paper: PMC3324360
